Paper: PMC2787746
Source: Rummagene, which extracts columns of genes from supplementary tables. Genes are given as human symbols even where the study used another organism, and not in the table's order.

Column: v1.xml-Table_3-Gene
Genes (7): MT-ATP6, MT-ATP8, MT-ND1, MT-ND2, MT-ND3, MT-ND4, MT-ND5
